Paper: PMC11659116
Gene lists read by software from the paper's tables and supplementary files (Rummagene). Names were converted to human gene symbols, whatever the organism studied; row order is not kept.

Column: CCS3-19-e12058.nxml-TABLE_1-Precursor_proteins
Genes (15): H1-10, SERPINA1, CD99, MAP4, ANXA1, HBB, PTMA, SCN2A, STMN1, COL3A1, BRICD5, COL1A1, LTBP2, LMNA, C3
